Source: Rummagene, which extracts columns of genes from supplementary tables. Genes are given as human symbols even where the study used another organism, and not in the table's order.

Genes (5): KRAS PIK3CA BRAF NMI ERBB2
Column: 6604947x1.doc-0-Gene
Caption: Click here for additional data file

Paper: PMC2661781
